Paper: PMC7017630 (part 6 of 13)
Source: Rummagene, which extracts columns of genes from supplementary tables. Genes are given as human symbols even where the study used another organism, and not in the table's order.

Column: 12915_2020_743_MOESM12_ESM.xlsx-Quail_Lung_3_ConvLP-gene
Caption: in quail, we examined pathway and GO term enrichment of DEGs (see Additional file **12**)  List of differentially expressed genes, FDR < 0.05 and fold change > 1.6 in infection study
Genes (51): ABCC8 ACTN2 ALB BCHE CACNA1S CACNG3 CARMIL2 CCL19 CD36 CD83 CDH2 CLIC5 CMYA5 CNR1 COL20A1 COL22A1 CYSLTR2 DNASE1L3 EEF1A2 EGR3 FCHO1 GFRA1 GFRA4 GJA1 HCLS1 HMOX1 HSPB8 HSPB9 ITIH5 LYZ NELL2 P3H2 PFKM PLD4 PTN SCN4B SLC24A4 SLC25A4 SPIC SPP1 STAB2 TGM4 THBS1 TIMP4 TNFRSF13C TNFRSF18 TNNC2 TNNT3 VCAM1 VTN WT1

Column: 12915_2020_743_MOESM12_ESM.xlsx-Quail_Lung_3_ConvLP-chicken_ortholog
Caption: in quail, we examined pathway and GO term enrichment of DEGs (see Additional file **12**)  List of differentially expressed genes, FDR < 0.05 and fold change > 1.6 in infection study
Genes (52): ABCC8 ACTN2 ALB BCHE CACNA1S CACNG3 CARMIL2 CCL19 CD36 CD83 CDH2 CLIC5 CMYA5 CNR1 COL20A1 COL22A1 CYP39A1 CYSLTR2 DNASE1L3 EEF1A2 EGR3 GFRA1 GFRA4 GJA1 HCLS1 HMOX1 HSPB8 IL2RA INPPL1 ITIH5 LYZ NELL2 P3H2 PFKM PLD4 PTN REC8 SCN4B SLC24A4 SLC25A4 SPIC SPP1 STAB2 TGM4 THBS1 TIMP4 TNFRSF13C TNNC2 TNNT3 VCAM1 VTN WT1

Column: 12915_2020_743_MOESM12_ESM.xlsx-Quail_Lung_3_ConvLP-duck_ortholog
Caption: in quail, we examined pathway and GO term enrichment of DEGs (see Additional file **12**)  List of differentially expressed genes, FDR < 0.05 and fold change > 1.6 in infection study
Genes (42): ABCC8 ACTN2 ALB BCHE CACNA1S CACNG3 CARMIL2 CCL19 CD36 CD83 CDH2 CLIC5 CMYA5 CNR1 COL20A1 CYSLTR2 DNASE1L3 EEF1A2 EGR3 GFRA1 GFRA4 GJA1 HMOX1 LYZ NELL2 P3H2 PLD4 PTN SCN4B SLC24A4 SLC25A4 SPIC SPP1 STAB2 TGM4 THBS1 TIMP4 TNNC2 TNNT3 VCAM1 VTN WT1

Column: 12915_2020_743_MOESM12_ESM.xlsx-Quail_Lung_3_ConvHP-gene
Caption: in quail, we examined pathway and GO term enrichment of DEGs (see Additional file **12**)  List of differentially expressed genes, FDR < 0.05 and fold change > 1.6 in infection study
Genes (306): ABCB5 ACOD1 ACTA1 AGAP2 ALOX5AP ANGPT1 AOAH APBB1IP APOA1 ARHGAP15 ARHGAP45 ARHGDIB ARL4C ARPC1B ART5 BATF BCAT1 BCL11A BCL11B BHLHE41 BLK BLNK BMP10 BMP2K C1QA C1QC C1S CACNA1S CACNG1 CACNG3 CAPG CARD11 CARMIL2 CCDC69 CCR7 CD247 CD3E CD40 CD44 CD5 CD80 CD83 CD8A CDH2 CEBPB CHST2 CLEC14A CLIC5 CMPK2 CNR1 COL22A1 CSF1R CSF3R CSK CST7 CTSS CX3CR1 CYFIP2 CYSLTR1 CYSLTR2 CYTH4 CYTIP DAPP1 DCLK3 DCSTAMP DDX60 DEF6 DNASE1L3 DOCK10 DOCK2 DOCK8 DOK1 DUSP5 DYNC1I1 EDARADD EGR3 EHD3 ENO3 FCHO1 FGL2 FKBP5 FMNL1 FOXI1 FREM1 FYB1 FZD10 GDA GFI1 GFRA1 GFRA2 GFRA4 GGA2 GJA1 GMIP GPR132 GPR174 GPR65 GPRIN3 GRAP GRAP2 GRIA3 GRK3 GSDMA HCLS1 HDAC9 HMOX1 HSPB8 HVCN1 ICOSLG IGFBP4 IGFBP5 IGFN1 IGLL1 IKZF1 IKZF2 IKZF3 IL16 IL17RA IL17REL IL18R1 IL1R2 IL21R IL2RB IL2RG IL7R INPP5D IPCEF1 IRF4 IRF5 IRF8 ITGA4 ITGB2 ITK JAK3 KAZALD1 KIAA1958 KIF21B LAMA1 LAMA3 LAPTM5 LAT2 LBH LCAT LCK LCP1 LCP2 LECT2 LIMD2 LIPA LITAF LPAR5 LPXN LRRC25 LRRC32 LRRK1 LY75 LY96 MAFB MARCHF1 MARCO MATK MATN4 MCOLN2 MFNG MLKL MMP9 MPEG1 MSC MYBPC3 MYC MYL3 MYO1F NCF1 NCF4 NCKAP1L NDST4 NEB NEGR1 NELL2 NFAM1 NFATC1 NFATC2 NFKBIE NHERF1 NLRC5 NT5E OAF OIT3 P2RX7 P2RY1 P2RY2 P2RY6 P2RY8 P3H2 PAQR8 PASD1 PDK4 PIK3AP1 PIK3CD PIK3R5 PKIG PLA1A PLCG2 PLD4 PLEKHA2 PLEKHO1 PLXNC1 POU2AF1 PRKCB PRKCH PSTPIP1 PSTPIP2 PTK2B PTN PTPN22 PTPN6 PTPRC PTPRCAP PTPRD RAB44 RAC2 RASSF2 RASSF5 RGCC RGS1 RHOG RHOH RIPOR2 RPH3A RPS6KA1 RSAD2 RUNX1 RUNX3 SAMSN1 SASH3 SCIN SCN4B SEMA4A SERPING1 SH2B2 SH2D1A SH3BP1 SKAP1 SLA SLC16A3 SLC24A4 SLC2A6 SLC43A2 SLC46A2 SNAI2 SNAP91 SOCS3 SPI1 SRGN SSTR3 STAB2 STAMBPL1 STAT1 STEAP4 STK17B STOM SYCP1 SYK SYNGR3 TAGAP TAP1 TAP2 TBX21 TBXT TENT5C TF TGM4 THBS1 THEMIS THEMIS2 TIMP4 TIPE1 TLR4 TLR7 TMEM123 TMEM154 TMEM156 TNFRSF13C TNFRSF18 TNFRSF21 TNFSF11 TNFSF8 TNIP3 TNNC2 TNNI3 TNNT3 TP63 TRAF1 TRAF3 TRAF5 UBASH3A UGCG VAV3 VCAM1 VSIG4 VTN WDFY4 WT1 ZC3H12D ZNF831 ZP1

Column: 12915_2020_743_MOESM12_ESM.xlsx-Quail_Lung_3_ConvHP-chicken_ortholog
Caption: in quail, we examined pathway and GO term enrichment of DEGs (see Additional file **12**)  List of differentially expressed genes, FDR < 0.05 and fold change > 1.6 in infection study
Genes (330): A2ML1 ACOD1 ACTA1 ACTBL2 ALOX5AP ANG ANGPT1 AOAH APBB1IP APOA1 ARHGAP15 ARHGAP45 ARHGDIB ARL4C ARPC1B BATF BCAT1 BCL11A BCL11B BHLHE41 BLK BLNK BMP10 BMP2K BTLA C1QA C1QC C1S CACNA1S CACNG1 CACNG3 CAPG CARD11 CARMIL2 CCDC69 CCR2 CCR7 CD1B CD247 CD300A CD3D CD3E CD4 CD40 CD44 CD48 CD5 CD80 CD83 CD8A CDH2 CEBPB CHST2 CLIC5 CMPK2 CNR1 COL22A1 CSF2RB CSF3R CSK CST7 CTSS CX3CR1 CXCR1 CYBB CYFIP2 CYP39A1 CYSLTR1 CYSLTR2 CYTH4 CYTIP DAPP1 DCLK3 DCSTAMP DDX60 DEF6 DNASE1L3 DOCK10 DOCK2 DOCK8 DOK1 DUSP5 DYNC1I1 EDARADD EGR3 EHD3 FBP2 FGL2 FKBP5 FMNL1 FOXG1 FOXI1 FREM1 FYB1 FZD10 GABRA3 GDA GFI1 GFRA1 GFRA2 GFRA4 GGA2 GJA1 GMIP GPR132 GPR174 GPR65 GPRIN3 GRAP GRAP2 GRIA3 GRK3 GSDMA HAVCR1 HCLS1 HDAC9 HLA-DMA HLA-DRA HMOX1 HSPB8 HVCN1 ICOSLG IFI6 IFIT5 IGFBP4 IGFBP5 IGFN1 IGLL1 IKZF1 IKZF2 IKZF3 IL16 IL17RA IL17REL IL18R1 IL1R2 IL21R IL2RA IL2RB IL2RG IL7R INPP5D INPPL1 IPCEF1 IRF4 IRF5 IRF8 ITGA4 ITGB2 ITK JAK3 KAZALD1 KIAA1958 KIF21B LAMA1 LAMA3 LAPTM5 LAT2 LBH LCAT LCK LCN15 LCP1 LCP2 LDHA LECT2 LIMD2 LIPA LITAF LPAR5 LPXN LRRC25 LRRC32 LRRK1 LY75 LY96 MAFB MARCO MATK MATN4 MCOLN2 MFNG MLKL MMP13 MMP9 MPEG1 MSC MX1 MYBPC3 MYC MYH7 MYL3 MYO1F NCF1 NCF4 NCKAP1L NDST4 NEGR1 NELL2 NFAM1 NFATC1 NFATC2 NFKBIE NHERF1 NLRC5 NT5E OAF OASL OIT3 P2RX7 P2RY1 P2RY10 P2RY11 P2RY2 P2RY6 P2RY8 P3H2 PAQR8 PASD1 PDCD1LG2 PDK4 PIK3AP1 PIK3CD PIK3R5 PKIG PLA1A PLCG2 PLD4 PLEKHA2 PLEKHO1 PLXNC1 POU2AF1 PRKCB PSTPIP1 PSTPIP2 PTK2B PTN PTPN22 PTPN6 PTPRC PTPRD RAC2 RASSF2 RASSF5 RGCC RGS1 RHOH RIPOR2 RPH3A RPS6KA1 RSAD2 RUNX1 RUNX3 S100A9 SAMD9L SAMSN1 SASH3 SCIN SCN4B SELP SERPING1 SH2B2 SH2D1A SH3BP1 SLA SLAMF1 SLC16A3 SLC24A4 SLC2A6 SLC43A2 SLC46A2 SNAI2 SNAP91 SOCS3 SPI1 SRGN SSTR3 STAB2 STAMBPL1 STAT1 STEAP4 STK17B STOM SYK SYNGR3 TAGAP TAP1 TAP2 TARP TBX21 TBXT TENT5C TF TGM4 THBS1 THEMIS THEMIS2 TIMD4 TIMP4 TIPE1 TLR4 TLR7 TMEM123 TMEM154 TMEM156 TNFRSF13C TNFRSF21 TNFSF11 TNFSF8 TNIP3 TNNC2 TNNT3 TP63 TRAF1 TRAF3 TRAF5 TRAT1 UBASH3A UGCG VAV3 VCAM1 VSIG4 VTN WDFY4 WT1 ZAP70 ZC3H12D ZNF831 ZP1 ZP3

Column: 12915_2020_743_MOESM12_ESM.xlsx-Quail_Lung_3_ConvHP-duck_ortholog
Caption: in quail, we examined pathway and GO term enrichment of DEGs (see Additional file **12**)  List of differentially expressed genes, FDR < 0.05 and fold change > 1.6 in infection study
Genes (269): A2ML1 ABCB5 ACOD1 ACTA1 ALOX5AP ANGPT1 AOAH APBB1IP ARHGAP15 ARHGAP45 ARHGDIB ARL4C ART5 BATF BCAT1 BCL11A BCL11B BLK BLNK BMP10 BMP2K BTLA C1QA C1QC C1S CACNA1S CACNG1 CACNG3 CARD11 CARMIL2 CCR7 CD247 CD3E CD4 CD40 CD44 CD5 CD80 CD83 CD8A CDH2 CHST2 CLIC5 CMPK2 CNR1 CSF3R CST7 CTSS CX3CR1 CYFIP2 CYSLTR1 CYSLTR2 CYTIP DAPP1 DCLK3 DCSTAMP DDX60 DEF6 DNASE1L3 DOCK10 DOCK2 DOCK8 DOK1 DUSP5 DYNC1I1 EDARADD EGR3 EHD3 FBP2 FGL2 FKBP5 FOXI1 FREM1 FYB1 FZD10 GABRA3 GDA GFI1 GFRA1 GFRA2 GFRA4 GGA2 GJA1 GMIP GPR132 GPR174 GPR65 GPRIN3 GRAP GRAP2 GRIA3 GRK3 GSDMA HAVCR2 HMOX1 ICOSLG IGFBP4 IGFBP5 IGFN1 IKZF1 IKZF2 IKZF3 IL16 IL17RA IL17REL IL18R1 IL1R2 IL21R IL2RB IL2RG IL7R INPP5D IPCEF1 IRF4 IRF8 ITGA4 ITGB2 ITK KAZALD1 KIAA1958 LAMA1 LAPTM5 LAT2 LBH LCAT LCK LCP1 LCP2 LIMD2 LIPA LRRC32 LRRK1 LY75 LY96 MAFB MARCO MATK MATN4 MCOLN2 MFNG MLKL MMP9 MPEG1 MYBPC3 MYC MYL3 MYO1F NCF1 NCF4 NDST4 NEB NEGR1 NELL2 NFAM1 NFATC1 NFATC2 NFKBIE NHERF1 NLRC5 NT5E OAF OIT3 P2RX7 P2RY1 P2RY6 P2RY8 P3H2 PAQR8 PASD1 PDCD1LG2 PDK4 PIK3AP1 PIK3CD PIK3R5 PKIG PLA1A PLAC8 PLCG2 PLD4 PLEKHA2 PLEKHO1 PLXNC1 POU2AF1 PRKCB PRKCH PSTPIP1 PSTPIP2 PTN PTPN22 PTPN6 PTPRC RAB44 RAC2 RASSF2 RASSF5 RGCC RGS1 RHOG RHOH RIPOR2 RPH3A RPS6KA1 RSAD2 RUNX1 RUNX3 SAMSN1 SASH3 SCIN SCN4B SELP SH2B2 SH2D1A SH3BP1 SIRPA SKAP1 SLA SLAMF1 SLC16A3 SLC24A4 SLC43A2 SLC46A2 SNAI2 SNAP91 SOCS3 SPI1 SSTR3 STAB2 STAMBPL1 STEAP4 STK17B STOM SYK SYNGR3 TAGAP TAP1 TAP2 TBXT TENT5C TF TGM4 THBS1 THEMIS THEMIS2 TIMP4 TIPE1 TLR4 TLR7 TMEM123 TMEM154 TMEM156 TNFRSF21 TNFSF11 TNFSF8 TNIP3 TNNC2 TNNT3 TP63 TRAF1 TRAF3 TRAF5 UBASH3A UGCG VAV3 VCAM1 VTN WDFY4 WT1 ZAP70 ZC3H12D

Column: 12915_2020_743_MOESM12_ESM.xlsx-Quail_Lung_3_LPvHP-gene
Caption: in quail, we examined pathway and GO term enrichment of DEGs (see Additional file **12**)  List of differentially expressed genes, FDR < 0.05 and fold change > 1.6 in infection study
Genes (510): ABCB6 ABI3BP ABR ACKR4 ACOD1 ACOT11 ACTC1 ACVR1B ADAMTS3 ADAP2 ADAR ADCY8 AGAP2 AGR2 ALB ALDH1A2 ALDH1A3 ALG2 ALOX5 ALOX5AP AMPH ANGPT1 ANKRD7 ANKRD9 ANLN APBB1IP APCDD1L APOA1 ARHGAP15 ARHGAP25 ARHGAP45 ARHGEF18 ARL4C ARPC1B ASS1 ATP2A2 ATP5PD ATP8A1 AZIN2 B2M B3GNT7 BACH1 BAK1 BCAT1 BIN2 BLNK BLOC1S3 BMP10 BMP2K BPI C1QA C1QB C1QC C1R C1S CALCOCO2 CAMKK2 CAPG CARD11 CCDC141 CCDC61 CCNA2 CCND1 CCR7 CD2 CD24 CD244 CD247 CD36 CD3E CD44 CD7 CD74 CD80 CD8A CDKN3 CEBPB CEBPD CEP350 CFAP251 CHAC1 CHADL CKMT2 CLDN1 CLMN CMPK2 CMTR1 CNST COL12A1 COL17A1 CORO1C CPN2 CPXM2 CSF1R CSF3R CSK CTNNA2 CTSA CTSC CTSH CTSS CX3CL1 CX3CR1 CXCR4 CYFIP2 CYSLTR1 CYTH4 CYTIP DCAF6 DCSTAMP DDX60 DEF6 DHX58 DIO2 DKK1 DNAH5 DNASE1L3 DOCK10 DOCK2 DOCK8 DOK2 DOK4 DTX3L DUSP15 DUSP22 DYNC1I1 E2F2 E2F8 ECM1 EEF1A2 EFEMP1 EGFLAM EIF2AK2 EIF4E3 ELF3 ELN ENPP2 EPSTI1 ERICH3 ETS2 ETV7 EVC EXOC3L4 F13A1 FAM13A FBLIM1 FBLN1 FCHO1 FGL2 FHL2 FHL5 FKBP5 FMNL1 FOSL2 FOXJ1 FRAS1 FREM1 FRRS1 FTCD FXR1 FYB1 FZD10 GDA GGA2 GLIPR2 GMIP GNS GP1BA GPNMB GPR132 GPR174 GPR65 GPR85 GPRIN3 GRAP GRAP2 GRK3 GRK5 GSDMA HCLS1 HELZ2 HMGXB3 HMOX1 HOXB7 HPGDS HPSE HPX HSP90AA1 HSPA2 HSPB9 ICOS IFI30 IFI35 IFIH1 IGLL1 IGSF5 IKZF1 IKZF3 IL13RA1 IL15 IL16 IL17RA IL17REL IL18 IL1R2 IL21R IL22RA2 IL2RB IL2RG INPP5D INTS6 IPCEF1 IRAG1 IRF1 IRF4 IRF5 IRF7 IRF8 ITGA4 ITGA8 ITGB2 ITGB3 ITGB6 ITK ITPRIP JAK2 JAK3 JCHAIN KCNMA1 KCTD12 KEL KIAA0040 KIF21B KIRREL3 KLF5 KLHL10 LAMP3 LAPTM5 LCAT LCK LCP1 LCP2 LDB3 LIMD2 LIPA LITAF LPAR5 LPCAT2 LPXN LRGUK LRRC25 LRRN4 LSMEM2 LSP1 LUM LY75 LY96 MAFB MAFG MAP3K8 MARCHF1 MARCO MAST3 MATN3 MATN4 MB MED26 MFAP3L MFNG MGP MGST1 MKI67 MMP9 MORC3 MOV10 MPEG1 MS4A15 MUC13 MYB MYBL2 MYBPC3 MYD88 MYH7B MYL3 MYO1F NADK NAMPT NANP NBN NCF1 NCF4 NCKAP1L NEBL NEURL1 NFATC2 NFKBIE NHERF1 NHSL2 NLRC5 NMI NOTCH2 NRBF2 NT5C3B NT5DC4 NT5E ODAD2 OGFR OSBPL8 OSGIN1 OTOA P2RX7 P2RY1 P2RY2 P2RY6 P2RY8 PARP9 PATL2 PCF11 PCYT1B PDE1B PDGFD PHF11 PI16 PIGA PIK3AP1 PIK3CB PIK3CD PIK3R5 PIP4K2A PLA1A PLCB2 PLCG2 PLD4 PLEK PLEKHA2 PLEKHA5 PLK1 PLXNC1 PMAIP1 PML POLR1D POPDC1 POU2AF1 POU2F3 PRDM1 PRELP PRKCB PSTPIP1 PSTPIP2 PTGR1 PTK2B PTPN6 PTPN7 PTPRC PTPRD PTPRE PXK RAB29 RAB44 RABL2B RAC2 RAI14 RAP1GAP RASSF2 RASSF5 RBM43 RD3 RFESD RGCC RGS18 RGS5 RHAG RHOG RHOH RICTOR RIPOR3 RNF144A RNF19B RP1 RP2 RPS6KA1 RSAD2 RSPH1 RSRP1 RUNX1 RUNX3 SACK1B SAMHD1 SAMSN1 SARAF SASH3 SBNO2 SC5D SCD SCPEP1 SDHC SELPLG SEMA4A SERPING1 SESN2 SFTPB SH2D1A SH3BGR SH3BP1 SH3TC1 SHISA5 SLA SLBP SLC16A3 SLC16A9 SLC20A1 SLC25A4 SLC2A6 SLC39A8 SLC43A2 SLC46A2 SLC46A3 SLC5A8 SLC7A1 SLC9A5 SLIT2 SNAP91 SNX10 SOCS3 SORL1 SOX6 SPI1 SPINK2 SRGN STAB1 STAT1 STAT2 STC2 STEAP4 STK17B STMND1 STOM STOML1 STON2 STRIP2 SUN2 SYK SYNGR3 SYNM TAGAP TAP1 TAP2 TAPBP TAPBPL TBX21 TBXAS1 TDRP TF TFEC TFPI TGFBI TGM4 TIPARP TLR3 TLR4 TLR7 TMEM123 TMEM140 TMEM156 TMEM71 TMOD1 TNFRSF21 TNFSF10 TNFSF15 TNIK TNIP3 TNNC1 TNNI3 TNNT2 TNNT3 TOM1L1 TOP2A TPBG TRABD2B TRAF1 TRAF5 TRAFD1 TRANK1 TRHDE TRIM24 TRIM25 TRPC3 TSPAN1 TUT4 TXN UBASH3A UBASH3B UBR2 UGCG USP18 VAMP1 VAV3 VCAN VILL VPS25 WDFY4 WHR1 WIPF1 WNK4 YWHAH ZNF366 ZNF367 ZNF831 ZP1 ZYX

Column: 12915_2020_743_MOESM12_ESM.xlsx-Quail_Lung_3_LPvHP-chicken_ortholog
Caption: in quail, we examined pathway and GO term enrichment of DEGs (see Additional file **12**)  List of differentially expressed genes, FDR < 0.05 and fold change > 1.6 in infection study
Genes (554): A2ML1 ABCB1 ABCB6 ABI3BP ABR ACKR4 ACOD1 ACOT11 ACTBL2 ACTC1 ACVR1B ADAMTS3 ADAP2 ADAR ADCY8 AGR2 ALB ALDH1A2 ALDH1A3 ALG2 ALOX5 ALOX5AP AMPH ANG ANGPT1 ANKRD26 ANKRD9 ANLN APBB1IP APCDD1L APOA1 ARHGAP15 ARHGAP25 ARHGAP45 ARHGEF18 ARL4C ARPC1B ASAP3 ASS1 ATP2A2 ATP5PD ATP8A1 AZIN2 B2M B3GNT7 BACH1 BAK1 BCAT1 BIN2 BLNK BMP10 BMP2K BPI BPIFB4 BTLA BTN1A1 C1QA C1QB C1QC C1R C1S C3AR1 CA2 CALCOCO2 CAMKK2 CAPG CARD11 CCDC141 CCDC61 CCNA2 CCND1 CCR2 CCR7 CD1B CD2 CD200R1 CD24 CD244 CD247 CD274 CD300A CD36 CD3D CD3E CD4 CD44 CD48 CD74 CD80 CD8A CDKN3 CEBPB CEBPD CEP350 CFAP251 CHAC1 CHADL CKMT2 CLDN1 CLMN CMPK2 CMTR1 CNST COL12A1 COL17A1 CORO1C CPN2 CPXM2 CSF2RB CSF3R CSK CTNNA2 CTSA CTSC CTSH CTSS CX3CL1 CX3CR1 CXCR1 CXCR4 CYBB CYFIP2 CYSLTR1 CYTH4 CYTIP DCAF6 DCSTAMP DDX60 DEF6 DHX58 DIO2 DKK1 DMBT1 DNAH5 DNASE1L3 DOCK10 DOCK2 DOCK8 DOK2 DOK4 DTX3L DUSP22 DYNC1I1 E2F2 E2F8 ECM1 EEF1A2 EFEMP1 EGFLAM EIF2AK2 EIF4E3 ELF3 ELN ENPP2 EPB42 EPSTI1 ETS2 ETV7 EVC EXOC3L4 F13A1 FAM13A FBLIM1 FBLN1 FGL2 FHL2 FHL5 FKBP5 FMNL1 FN3KRP FOSL2 FOXG1 FOXJ1 FRAS1 FREM1 FRMPD2 FRRS1 FTCD FXR1 FYB1 FZD10 GDA GGA2 GIMAP1 GIMAP5 GLIPR2 GMIP GNS GPNMB GPR132 GPR174 GPR65 GPR85 GPRIN3 GRAP GRAP2 GRK3 GRK5 GSDMA HAVCR1 HCLS1 HELZ2 HLA-DMA HLA-DRA HMGXB3 HMOX1 HOATZ HOXB7 HPGDS HPSE HPX HSP90AA1 HSPA2 ICOS IFI27L2 IFI30 IFI6 IFIH1 IFIT5 IGLL1 IGSF5 IKZF1 IKZF3 IL13RA1 IL16 IL17RA IL17REL IL18 IL1R2 IL21R IL22RA2 IL2RA IL2RB IL2RG INPP5D INPPL1 INTS6 INTS6L IPCEF1 IRAG1 IRF1 IRF4 IRF5 IRF7 IRF8 IRF9 ITGA4 ITGA8 ITGB2 ITGB6 ITK ITPRIP JAK2 JAK3 JAML JCHAIN KCNMA1 KCTD12 KEL KIAA0040 KIF21B KIRREL3 KLF5 KLHL10 LAMP3 LAPTM5 LCAT LCK LCN15 LCP1 LCP2 LDB3 LDHA LIMD2 LIPA LITAF LPAR5 LPCAT2 LPXN LRGUK LRRC25 LRRN4 LSMEM2 LSP1 LUM LUZP2 LY6E LY75 LY96 MAFB MAFG MAP3K8 MARCO MAST3 MATN3 MATN4 MB MFAP3L MFNG MGP MGST1 MKI67 MMP9 MORC3 MOV10 MPEG1 MS4A15 MSLN MUC13 MX1 MYB MYBL2 MYBPC3 MYD88 MYH7 MYH7B MYL3 MYO1F NADK NAMPT NANP NBN NCF1 NCF4 NCKAP1L NEBL NEURL1 NFATC2 NFKBIE NHERF1 NHSL2 NLRC5 NMI NOTCH2 NRBF2 NREP NT5C3B NT5E OASL ODAD2 OGFR OSBPL8 OSGIN1 OTOA P2RX7 P2RY1 P2RY10 P2RY2 P2RY6 P2RY8 PARP12 PARP9 PATL2 PCF11 PCYT1B PDCD1LG2 PDE4DIP PDGFD PHF11 PI16 PIGA PIK3AP1 PIK3CB PIK3CD PIK3R5 PIP4K2A PLA1A PLCB2 PLCG2 PLD4 PLEK PLEKHA2 PLEKHA5 PLK1 PLXNC1 PMAIP1 PML POPDC1 POU2AF1 POU2F3 PRDM1 PRELP PRKCB PSTPIP1 PSTPIP2 PTGR1 PTK2B PTPN6 PTPN7 PTPRC PTPRD PTPRE PXK RABL2B RAC2 RAI14 RAP1GAP RASSF2 RASSF5 RBM43 RD3 REC8 RFESD RGCC RGS18 RGS5 RHAG RHOH RICTOR RIPOR3 RNF144A RNF19B RP2 RPS6KA1 RSAD2 RSPH1 RUNX1 RUNX3 S100A9 SACK1B SAMD9L SAMHD1 SAMSN1 SARAF SASH3 SBNO2 SC5D SCD SCPEP1 SDHC SELP SELPLG SERPINB10 SERPINB12 SERPING1 SH2D1A SH3BGR SH3BP1 SH3TC1 SHISA5 SLA SLAMF1 SLBP SLC16A3 SLC16A9 SLC20A1 SLC25A4 SLC2A6 SLC39A8 SLC43A2 SLC46A2 SLC46A3 SLC5A8 SLC7A1 SLC9A5 SLIT2 SNAP91 SNX10 SOCS3 SORL1 SOX6 SPI1 SPINK2 SPINK7 SRGN STAB1 STAT1 STAT2 STC2 STEAP4 STK17B STMND1 STOM STOML1 STON2 STRIP2 SUN2 SYK SYNE1 SYNGR3 SYNM TAGAP TAP1 TAP2 TAPBP TAPBPL TARP TBX21 TBXAS1 TDRP TF TFEC TFPI TGFBI TGM4 TIMD4 TIPARP TLR3 TLR4 TLR7 TMEM123 TMEM140 TMEM156 TMEM71 TMOD1 TNFRSF21 TNFSF10 TNFSF15 TNIK TNIP3 TNNC1 TNNT2 TNNT3 TOM1L1 TOP2A TOR1AIP2 TPBG TRABD2B TRAF1 TRAF5 TRAFD1 TRANK1 TREM2 TRHDE TRIM24 TRIM25 TRPC3 TSPAN1 TSPAN32 TUT4 TXN UBASH3A UBASH3B UBE2L6 UBR2 UGCG UQCR11 USP18 VAV3 VCAN VILL VPS25 WDFY4 WHR1 WIPF1 WNK4 YWHAH ZAP70 ZC3HAV1 ZNF366 ZNF367 ZNF831 ZP1 ZYX

Column: 12915_2020_743_MOESM12_ESM.xlsx-Quail_Lung_3_LPvHP-duck_ortholog
Caption: in quail, we examined pathway and GO term enrichment of DEGs (see Additional file **12**)  List of differentially expressed genes, FDR < 0.05 and fold change > 1.6 in infection study
Genes (448): A2ML1 ABCB6 ABR ACKR4 ACOD1 ACOT11 ACTC1 ACVR1B ADAMTS3 ADAP2 ADAR ADCY8 ADPRH AGR2 ALB ALDH1A2 ALDH1A3 ALG2 ALOX5 ALOX5AP AMPH ANGPT1 ANKRD9 ANLN APBB1IP APCDD1L ARHGAP15 ARHGAP25 ARHGAP45 ARHGEF18 ARL4C ASS1 ATP2A2 ATP5PD ATP8A1 AZIN2 B2M B3GNT7 BACH1 BAK1 BCAT1 BLNK BMP10 BMP2K BTLA C1QA C1QB C1QC C1R C1S C3AR1 CA2 CALCOCO2 CAMKK2 CARD11 CCDC141 CCNA2 CCND1 CCR7 CD2 CD247 CD274 CD36 CD3E CD4 CD44 CD7 CD74 CD80 CD8A CEP350 CFAP251 CHAC1 CHADL CKMT2 CLDN1 CLMN CMPK2 CMTR1 CNST COL12A1 COL17A1 CORO1C CPXM2 CSF3R CTSA CTSC CTSH CTSS CX3CR1 CXCR4 CYFIP2 CYSLTR1 CYTIP DCAF6 DCSTAMP DDX60 DEF6 DHX58 DIO2 DKK1 DNAH5 DNASE1L3 DOCK10 DOCK2 DOCK8 DOK4 DUSP22 DYNC1I1 E2F8 EEF1A2 EFEMP1 EGFLAM EIF2AK2 EIF4E3 ELN ENPP2 EPB42 EPSTI1 ERICH3 ETS2 EVC EXOC3L4 F13A1 FAM13A FBLIM1 FBLN1 FGL2 FHL2 FHL5 FKBP5 FN3KRP FOSL2 FOXJ1 FRAS1 FREM1 FRMPD2 FRRS1 FXR1 FYB1 FZD10 GDA GGA2 GLIPR2 GMIP GNS GP1BA GPNMB GPR132 GPR174 GPR65 GPR85 GPRIN3 GRAP GRAP2 GRK3 GRK5 GSDMA HAVCR2 HELZ2 HMGXB3 HMOX1 HOXB7 HPGDS HPSE HPX HSP90AA1 HSPA2 IFI30 IFIH1 IGSF5 IKZF1 IKZF3 IL13RA1 IL16 IL17RA IL17REL IL18 IL1R2 IL21R IL22RA2 IL2RB IL2RG INPP5D INTS6 IPCEF1 IRAG1 IRF1 IRF4 IRF7 IRF8 ITGA4 ITGA8 ITGB2 ITGB3 ITGB6 ITK ITPRIP JAK2 JAML JCHAIN KCNMA1 KEL KIAA0040 KIRREL3 KLF5 KLHL10 LAMP3 LAPTM5 LCAT LCK LCP1 LCP2 LDB3 LIMD2 LIPA LPCAT2 LRGUK LSP1 LUM LUZP2 LY6D LY75 LY96 MAFB MAFG MAP3K8 MARCO MAST3 MATN3 MATN4 MB MED26 MFAP3L MFNG MGP MGST1 MMP9 MORC3 MOV10 MPEG1 MSLN MUC13 MYB MYBL2 MYBPC3 MYD88 MYH7B MYL3 MYO1F NADK NAMPT NANP NBN NCF1 NCF4 NEURL1 NFATC2 NFKBIE NHERF1 NHSL2 NLRC5 NMI NOTCH2 NRBF2 NT5C3B NT5E NUGGC ODAD2 OGFR OSGIN1 OTOA P2RX7 P2RY1 P2RY6 P2RY8 PARP9 PATL2 PCF11 PCYT1B PDCD1LG2 PDGFD PHF11 PI16 PIGA PIK3AP1 PIK3CB PIK3CD PIK3R5 PIP4K2A PLA1A PLAC8 PLCB2 PLCG2 PLD4 PLEK PLEKHA2 PLEKHA5 PLK1 PLXNC1 PMAIP1 POLR1D POPDC1 POU2AF1 POU2F3 PRDM1 PRELP PRKCB PSTPIP1 PSTPIP2 PTGR1 PTPN6 PTPN7 PTPRC PTPRE PXK RAB44 RABL2B RAC2 RAI14 RASSF2 RASSF5 RBM43 RD3 RFESD RGCC RGS5 RHAG RHOG RHOH RIPOR3 RNF144A RNF19B RP2 RPS6KA1 RSAD2 RSPH1 RSRP1 RUNX1 RUNX3 SACK1B SAMHD1 SAMSN1 SARAF SASH3 SBNO2 SC5D SCD SCPEP1 SDHC SELP SH2D1A SH3BGR SH3BP1 SH3TC1 SHISA5 SIRPA SLA SLAMF1 SLBP SLC16A3 SLC16A9 SLC20A1 SLC25A4 SLC39A8 SLC43A2 SLC46A2 SLC46A3 SLC5A8 SLC7A1 SLC9A5 SLIT2 SNAP91 SNX10 SOCS3 SORL1 SOX6 SPI1 STAB1 STC2 STEAP4 STK17B STMND1 STOM STOML1 STON2 SUN2 SYK SYNE1 SYNGR3 SYNM TAGAP TAP1 TAP2 TAPBPL TBXAS1 TDRP TF TFEC TFPI TGFBI TGM4 TIPARP TLR3 TLR4 TLR7 TMEM123 TMEM140 TMEM156 TMEM71 TMOD1 TNFRSF21 TNFSF10 TNFSF15 TNIK TNIP3 TNNC1 TNNT2 TNNT3 TOM1L1 TOP2A TPBG TRABD2B TRAF1 TRAF5 TRANK1 TREM2 TRHDE TRIM24 TRIM25 TRPC3 TSPAN1 TSPAN32 TUT4 UBASH3A UBASH3B UBR2 UGCG USP18 VAV3 VCAN VILL WDFY4 WIPF1 ZAP70 ZNF366 ZNF367 ZYX

Column: 12915_2020_743_MOESM12_ESM.xlsx-Chicken_Ileum_1_ConvLP-gene
Caption: in quail, we examined pathway and GO term enrichment of DEGs (see Additional file **12**)  List of differentially expressed genes, FDR < 0.05 and fold change > 1.6 in infection study
Genes (30): ACTC1 ALB AMBP ANO4 CD69 CMPK2 CSTA CYP4B1 FABP4 FGB GLDC GSTA4 HOXB9 HPX LPL NTMT2 PLIN1 PNPLA3 PSPH REG4 RYR2 SCD SLC22A13 SLC2A9 SLC5A8 SPINK5 THRSP TNFRSF6B TRPA1 TTR

Column: 12915_2020_743_MOESM12_ESM.xlsx-Chicken_Ileum_1_ConvLP-quail_ortholog
Caption: in quail, we examined pathway and GO term enrichment of DEGs (see Additional file **12**)  List of differentially expressed genes, FDR < 0.05 and fold change > 1.6 in infection study
Genes (20): ACTC1 ALB AMBP ANO4 CMPK2 FGB GLDC HOXB9 HPX LPL NTMT2 PLIN1 PSPH REG4 RYR2 SCD SLC2A9 SLC5A8 TNFRSF6B TRPA1

Column: 12915_2020_743_MOESM12_ESM.xlsx-Chicken_Ileum_1_ConvLP-duck_ortholog
Caption: in quail, we examined pathway and GO term enrichment of DEGs (see Additional file **12**)  List of differentially expressed genes, FDR < 0.05 and fold change > 1.6 in infection study
Genes (20): ACTC1 ALB AMBP ANO4 CMPK2 FGB GLDC HOXB9 HPX NTMT2 PLIN1 PSPH REG4 RYR2 SCD SLC22A13 SLC2A9 SLC5A8 TNFRSF6B TRPA1

Column: 12915_2020_743_MOESM12_ESM.xlsx-Chicken_Ileum_1_ConvLP-Unnamed_6
Caption: in quail, we examined pathway and GO term enrichment of DEGs (see Additional file **12**)  List of differentially expressed genes, FDR < 0.05 and fold change > 1.6 in infection study
Genes (29): ACTC1 ALB AMBP ANO4 CMPK2 CSTA CYP4B1 FABP4 FGB GLDC GSTA4 HOXB9 HPX LPL NTMT2 PLIN1 PNPLA3 PSPH REG4 RYR2 SCD SLC22A13 SLC2A9 SLC5A8 SPINK5 THRSP TNFRSF6B TRPA1 TTR

Column: 12915_2020_743_MOESM12_ESM.xlsx-Chicken_Ileum_1_ConvHP-gene
Caption: in quail, we examined pathway and GO term enrichment of DEGs (see Additional file **12**)  List of differentially expressed genes, FDR < 0.05 and fold change > 1.6 in infection study
Genes (53): AADAT ADGRG2 APOA4 AQP8 BMAL1 CALB1 CD36 CDO1 CES1 CMPK2 CYP4B1 DDC DERA DSEL EEF1A2 EMB FABP4 G0S2 GCNT3 GM2A GRAMD2B HOXB9 HSDL2 IFI6 IFIT5 IL7R KCNQ1 LAMC2 LPL MFAP5 N4BP2L1 NPAS2 NR1D1 OTUD7A PADI3 PI16 PLIN1 PNPLA3 PPDPF RBP2 SCD SEBOX SERPINB2 SLC2A9 SMAD1 SSTR2 TARP TBXAS1 THRSP TNNT3 UBAP2 WDR72 WIF1

Column: 12915_2020_743_MOESM12_ESM.xlsx-Chicken_Ileum_1_ConvHP-quail_ortholog
Caption: in quail, we examined pathway and GO term enrichment of DEGs (see Additional file **12**)  List of differentially expressed genes, FDR < 0.05 and fold change > 1.6 in infection study
Genes (43): AADAT ADGRG2 APOA4 AQP8 BMAL1 CALB1 CD36 CDO1 CMPK2 DDC DERA DSEL EEF1A2 EMB FOSB G0S2 GCNT3 GM2A GRAMD2B HOXB9 HSDL2 IL7R KCNQ1 LAMC2 LPL MFAP5 N4BP2L1 NPAS2 NR1D1 OTUD7A PI16 PLIN1 PPDPF RBP2 SCD SEBOX SLC2A9 SMAD1 SSTR2 TBXAS1 TNNT3 WDR72 WIF1

Column: 12915_2020_743_MOESM12_ESM.xlsx-Chicken_Ileum_1_ConvHP-duck_ortholog
Caption: in quail, we examined pathway and GO term enrichment of DEGs (see Additional file **12**)  List of differentially expressed genes, FDR < 0.05 and fold change > 1.6 in infection study
Genes (40): AADAT ADGRG2 APOA4 AQP8 BMAL1 CALB1 CD36 CDO1 CMPK2 DDC DERA DSEL EEF1A2 EMB G0S2 GCNT3 GM2A GRAMD2B HOXB9 HSDL2 IL7R KCNQ1 LAMC2 MFAP5 N4BP2L1 NPAS2 OTUD7A PI16 PLIN1 PPDPF RBP2 SCD SLC2A9 SMAD1 SMAD2 SSTR2 TBXAS1 TNNT3 WDR72 WIF1

Column: 12915_2020_743_MOESM12_ESM.xlsx-Chicken_Ileum_1_LPvHP-gene
Caption: in quail, we examined pathway and GO term enrichment of DEGs (see Additional file **12**)  List of differentially expressed genes, FDR < 0.05 and fold change > 1.6 in infection study
Genes (232): AADACL2 AADAT ABCB5 ACHE ACTC1 AGTPBP1 ALB ALDH7A1 AMACR ANKRA2 ANXA1 AOC1 AP1S3 AP3B1 APOA1 APOA2 APOA4 APOB APOH APOLD1 ARB2A AREG ARRDC3 ASNS ATP2B1 ATP5ME AURKA B3GALT5 BHLHE40 BMAL1 C1QA C1QB C1QC CA7 CAAP1 CALB1 CAST CCDC170 CCN2 CCNH CD69 CDC14B CDCA7 CDH2 CDKN1A CDKN2B CDO1 CES1 CETN3 CMPK2 CMTR1 CPNE8 CPXM2 CSRNP1 CSTA CYP2W1 CYP4B1 DCAF10 DDX60 DIO2 DNAJB5 DSC2 DSEL ELOVL6 ELP1 EMB EPHA1 EPHA4 EPSTI1 ERCC6L2 ERCC8 FABP1 FCGBP FER1L6 FGB FGFBP1 FOCAD FOS FSTL4 GC GFRA3 GLDC GLRX GNE GPRC5A GRAMD2B GRIN3B GSTA3 GZMK HDHD2 HNF4A HPGDS HPX HSDL2 HSPE1 IDUA IFI6 IFIH1 IFIT5 IL7R IRF7 KCMF1 KIAA1958 KLF2 KLF4 KLHL24 LAMB3 LAMP5 LBH LEKR1 LRRC19 LY6E LYRM7 MAT1A MBLAC2 MET MIER3 MITD1 MME MRPL17 MRPL50 MSH3 MUSK MX1 N4BP2L1 NAA35 NBN NCOR2 NDRG1 NEK4 NFIL3 NIPSNAP3A NMI NOL6 NPAS2 NR1D1 NREP NSA2 NTMT2 NUDT12 OASL ORM1 PADI3 PCGF3 PCK1 PDK4 PIGG PIK3C3 PLBD1 PLCH1 PLEKHS1 PLG PLIN2 PLPP4 PMP22 POLK PPA1 PPDPF PPIC PPL PRXL2C PSPH PTPRR PYCR2 RDH10 REG4 RHPN1 RICTOR RIOK3 RNF20 RPL17 RPP25L RPS23 RPS6 RRM2 RSAD2 SACK1B SACK1D SCNN1A SCT SEBOX SERPINB2 SETBP1 SGK1 SKIC3 SLC13A2 SLC22A13 SLC35C1 SLC37A2 SLC4A2 SLC5A8 SMAD1 SNX10 SPINK2 SPINK5 SPTLC1 SREK1IP1 SRFBP1 STARD4 STARD5 STC2 STEAP3 SYPL1 TCN2 TF TJP3 TMEM150C TMEM171 TMEM213 TMEM38B TNFRSF6B TNK2 TOMM5 TPGS2 TPH1 TPM2 TPPP3 TRIM14 TRIM23 TRPA1 TTR TUT7 TXNIP UBAP2 USP18 VCP WDR36 WDR70 YTHDC2 ZC3HAV1 ZNFX1 ZSWIM6

Column: 12915_2020_743_MOESM12_ESM.xlsx-Chicken_Ileum_1_LPvHP-quail_ortholog
Caption: in quail, we examined pathway and GO term enrichment of DEGs (see Additional file **12**)  List of differentially expressed genes, FDR < 0.05 and fold change > 1.6 in infection study
Genes (209): AADAC AADAT ACTC1 AGTPBP1 ALB ALDH7A1 AMACR ANKRA2 ANXA1 AOC1 AP1S3 AP3B1 APOA1 APOA4 APOB APOH APOLD1 ARB2A AREG ARRDC3 ASNS ATG10 ATP2B1 ATP5ME AURKA B3GALT5 BHLHE40 BMAL1 C1QA C1QB C1QC CA7 CAAP1 CALB1 CARMIL3 CAST CCDC170 CCN2 CCNH CDC14B CDCA7 CDH2 CDKN1A CDKN2B CDO1 CETN3 CMPK2 CMTR1 CPNE8 CPXM2 CSRNP1 DCAF10 DDX60 DIO2 DNAJB5 DSEL ELOVL6 ELP1 EMB EPHA1 EPHA4 EPSTI1 ERCC6L2 ERCC8 FABP1 FER1L6 FGB FGFBP1 FOCAD FOS FOSB FSTL4 GC GFRA3 GLDC GLRX GNE GRAMD2B GRIN3B HDHD2 HNF4A HPGDS HPX HSDL2 HSPE1 IDUA IFIH1 IL7R IRF7 KCMF1 KIAA1958 KLF2 KLF4 KLHL24 LAMB3 LAMP5 LBH LEKR1 LRRC19 LYRM7 MAT1A MBLAC2 MET MIER3 MITD1 MME MRPL17 MRPL50 MSH3 MTAP MUSK N4BP2L1 NAA35 NBN NCOR2 NDRG1 NEK4 NFIL3 NMI NOL6 NPAS2 NPC1L1 NR1D1 NSA2 NTMT2 NUDT12 ORM2 PCGF3 PCK1 PDK4 PIGG PIK3C3 PLBD1 PLCH1 PLEKHS1 PLG PLIN2 PLPP4 PMP22 POLK PPA1 PPDPF PPIC PPL PRXL2C PSPH PTPRR PYCR1 RDH10 REG4 RHPN1 RICTOR RIOK3 RNF20 RPP25L RPS23 RPS6 RRM2 RSAD2 SACK1B SCNN1A SEBOX SETBP1 SGK1 SKIC3 SLC13A2 SLC35C1 SLC37A2 SLC4A2 SLC5A8 SMAD1 SNX10 SPIN1 SPINK2 SPTLC1 SREK1IP1 SRFBP1 STARD4 STARD5 STC2 STEAP3 SYPL1 TCN2 TF TJP3 TMEM150C TMEM171 TMEM213 TMEM38B TNFRSF6B TNK2 TOMM5 TPGS2 TPH1 TPM2 TPPP3 TRIM14 TRIM23 TRPA1 TUT7 TXNIP USP18 VCP WDR36 WDR70 YTHDC2 ZFP36 ZNFX1 ZSWIM6

Column: 12915_2020_743_MOESM12_ESM.xlsx-Chicken_Ileum_1_LPvHP-duck_ortholog
Caption: in quail, we examined pathway and GO term enrichment of DEGs (see Additional file **12**)  List of differentially expressed genes, FDR < 0.05 and fold change > 1.6 in infection study
Genes (184): AADAC AADAT ACTC1 AGTPBP1 ALB ALDH7A1 AMACR ANKRA2 ANXA1 AOC1 AP1S3 APOA4 APOB APOH APOLD1 ARB2A AREG ARRDC3 ASNS ATG10 ATP2B1 AURKA B3GALT5 BHLHE40 BMAL1 C1QA C1QB C1QC CA7 CAAP1 CALB1 CAST CCDC170 CCN2 CCNH CDC14B CDCA7 CDH2 CDKN1A CDO1 CETN3 CMPK2 CMTR1 CPNE8 CPXM2 CSRNP1 DCAF10 DDX60 DIO2 DSEL DYNAP ELOVL6 ELP1 EMB EPHA1 EPHA4 EPSTI1 ERCC6L2 ERCC8 FER1L6 FGB FGFBP1 FOCAD FOS FSTL4 GC GFRA3 GLDC GNE GRAMD2B GRIN3B GZMA HDHD2 HNF4A HPGDS HPX HSDL2 IDUA IFIH1 IL7R IRF7 KCMF1 KIAA1958 KLF2 KLHL24 LAMB3 LAMP5 LBH LEKR1 LRRC19 LYRM7 MANBAL MAT1A MET MITD1 MME MRPL50 MSH3 MTAP MUSK N4BP2L1 NAA35 NBN NCOR2 NDRG1 NEK4 NFIL3 NIPSNAP3A NMI NOL6 NPAS2 NSA2 NTMT2 NUDT12 PCGF3 PCK1 PDK4 PIGG PIK3C3 PLBD1 PLCH1 PLEKHS1 PLIN2 PLPP4 PMP22 POLK PPA1 PPDPF PPIC PPL PRXL2C PSPH PTPRR PYCR1 RDH10 REG4 RHPN1 RIOK3 RNF20 RPL17 RPP25L RPS23 RPS6 RRM2 RSAD2 SACK1B SCNN1A SKIC3 SLC13A2 SLC22A13 SLC35C1 SLC37A2 SLC5A8 SMAD1 SMAD2 SNX10 SPTLC1 SRFBP1 STARD4 STARD5 STC2 STEAP3 SYPL1 TF TJP3 TMEM150C TMEM171 TMEM38B TMPPE TNFRSF6B TNK2 TPGS2 TPH1 TPPP3 TRIM14 TRIM23 TRPA1 TUT7 TXNIP USP18 WDR36 WDR70 YTHDC2 ZNFX1

Column: 12915_2020_743_MOESM12_ESM.xlsx-Chicken_Ileum_3_ConvLP-gene
Caption: in quail, we examined pathway and GO term enrichment of DEGs (see Additional file **12**)  List of differentially expressed genes, FDR < 0.05 and fold change > 1.6 in infection study
Genes (9): ALB CALB1 CMPK2 CSPG4 DDX60 FUT5 FZD6 IFI6 MX1

Column: 12915_2020_743_MOESM12_ESM.xlsx-Chicken_Ileum_3_ConvLP-quail_ortholog
Caption: in quail, we examined pathway and GO term enrichment of DEGs (see Additional file **12**)  List of differentially expressed genes, FDR < 0.05 and fold change > 1.6 in infection study
Genes (7): ALB CALB1 CMPK2 CSPG4 DDX60 FZD6 HSPB9

Column: 12915_2020_743_MOESM12_ESM.xlsx-Chicken_Ileum_3_ConvHP-gene
Caption: in quail, we examined pathway and GO term enrichment of DEGs (see Additional file **12**)  List of differentially expressed genes, FDR < 0.05 and fold change > 1.6 in infection study
Genes (46): ASS1 B4GALNT4 BATF3 BCO1 BTN1A1 CCL4 CD274 CEBPD CLDN1 CYP4B1 DHX58 ETV7 FAM149A FAM3B FGF19 FUT5 GADD45B GCH1 HPSE IGF2BP3 IRF9 KLHL10 LIPI LY96 MINDY3 MITD1 MSC OASL PADI3 PNPO PPM1J RASD1 RGS1 RNF19B RP9 SLBP SLC2A6 SOCS1 SOCS3 ST3GAL4 THSD7A TMC3 TMPRSS7 TNFRSF6B UBE2L6 XKR9
